Gene lists read by software from the paper's tables and supplementary files (Rummagene). Names were converted to human gene symbols, whatever the organism studied; row order is not kept.

Genes (5): AMACR, ELANE, JUP, PRB1, TEAD1
Column: aoi-2018-05-439.nxml--Patient
Caption: postoperative SNOT20 questionnaires showed a substantial reduction, with an improvement in quality of life (**Table I**)  Patient dataAAIACANERMCZPGPMCM

Paper: PMC6265665
